Paper: PMC11467260
Gene lists read by software from the paper's tables and supplementary files (Rummagene). Names were converted to human gene symbols, whatever the organism studied; row order is not kept.

Column: 44319_2024_233_MOESM1_ESM.pdf-6-Genes
Genes (51): TRAF2 TRIM5 HERC6 IFITM3 TLR10 OAS2 TRAF1 USP18 TRAF6 TICAM1 TLR9 IFI44L ISG15 IFITM1 IFNB1 IFNE TRAF5 TLR5 IRF8 NFKB2 TLR3 IRF3 IRF4 TLR6 TLR4 IRF9 LGALS3BP STAT2 IRF7 TLR7 IFI27 IFNA2 RSAD2 TLR8 TLR2 IRF2 MX1 STAT1 IFIT1 ISG20 TRAF4 TLR1 IFNAR2 IRF5 TRAF3 CH25H IFITM2 IFNAR1 IFITM5 OAS1 IRF1
